Paper: PMC9039951
Gene lists read by software from the paper's tables and supplementary files (Rummagene). Names were converted to human gene symbols, whatever the organism studied; row order is not kept.

Column: jast-64-2-312-suppl2.xlsx-Table_S8-Unnamed_1
Caption: Supplementary Figures
Genes (385): TNNT1, HSPB6, FGFRL1, NOXRED1, P2RY4, RPS23, PIAS1, PROCR, ALDOC, NEURL1, TEAD2, OTUD6B, ACBD3, LUZP2, DHDH, RBM12B, ENO3, C9, ZFHX3, BRD7, INO80D, TNNC2, MYH7, CCDC25, MSR1, MANEA, GALNT7, YLPM1, KTN1, RBPMS, HSDL2, RNF2, MAPK8, PDRG1, ZMAT1, SIMC1, FLNC, TMEM88, TAB2, TMOD4, HTATSF1, PLD4, SLAIN2, NHERF2, SLC25A45, PPP1R3C, NQO1, BIN3, MAPDA, ZNF777, NPLOC4, CDC14A, ZMYND8, PIK3IP1, PPARGC1A, MSH3, PLIN5, GYS2, NPSR1, AUTS2, GPNMB, MRPL12, MRTFB, TMEM63B, ARL6IP6, MYL2, C6orf132, DLGAP5, XIRP1, RSRC2, CD93, PNN, FETUB, ANKRD12, MYL3, ASRGL1, TWF2, COL3A1, LGALS1, SLC6A20, MT-ND1, DROSHA, BRD10, XIRP2, ADI1, DEK, TATDN3, C1QA, TRAK1, SYT13, MGMT, IL7, PAPLN, CPZ, AK1, GSTT4, PIGT, FCN2, SLAMF7, THOP1, CFD, MT-ND4L, TNNC1, DNAJC8, CTNNA1, GLTP, TCFL5, FAM222B, ATAD3A, MT-ND4, RELA, CDK8, NXN, FAM177A1, MT-CO2, SNED1, BAG1, MYBPC2, USP21, NFIC, GSTA4, RPAP3, WDR62, BAG3, ANGPTL8, POU2AF3, KIF20A, SLN, FOXJ3, SPINT2, DDI2, MX1, COL1A1, PCSK5, ADAM19, SCN3B, CFP, CACYBP, SRRM1, MCF2L, MRPS5, GPN3, HSD17B2, ADISSP, FEM1A, MYOT, ATXN2, RIMS1, LIN7C, ARHGAP5, PON3, MT-ND2, SLC25A44, COL14A1, ANKRD13A, PLP1, TNNT3, HCK, SERPING1, BPTF, OSBPL9, C21orf91, LUZP1, BCL10, SLK, TFG, MZB1, GKAP1, MFNG, SSH3, VPS36, TAOK1, NCOA1, SOS1, NAGS, CPQ, MESD, MECP2, NUFIP2, ITM2C, TTC39B, CRK, ATP2A1, ALDH1A2, RPL37A, FNDC1, ZBTB33, C5orf34, ZNF800, FKBP2, WAC, MRPL22, CKM, TP53INP2, RGL2, DCTN5, AIFM2, SLC10A7, NR1D1, DVL3, TET2, RPS3A, NME3, NAA60, IRF5, NDUFB8, HERPUD2, KCNK5, CCDC50, PAWR, ZNF184, SUDS3, RNMT, FAM133B, PHF5A, ATG3, LMOD2, CDC42SE2, EIF4EBP2, CBLB, GBP2, PIK3C3, CRISPLD2, PPP1R3A, NSUN3, CEP128, SNRNP25, SLC27A6, ACTN3, CPT2, GUF1, SLTM, HPGD, TRDN, ZC3H13, FYB2, LGALS3, DCXR, MYL11, TMEM123, ADGRG1, SCAPER, SLC11A1, ALYREF, RPS9, SEC22B, FNDC7, IFITM3, ISG15, COL6A5, CDKN3, ZNF358, NSRP1, DPT, RWDD1, PMF1, F5, TCAP, IL13RA1, NTAN1, GRWD1, S100A2, RNF20, SF3B6, DCDC2, RAB8B, EMID1, TP53I11, NFIX, GORASP2, PSPH, CCDC14, MDC1, ANGPT2, UBE2D4, HMBOX1, CCND2, RNF217, DCLRE1C, COL1A2, MT-ND5, SPMAP2L, AGBL2, YTHDC2, P4HA1, STON2, TLR3, PSIP1, UBAP2, PHF21A, LRRC8D, COX7A1, GABARAP, SEC62, COBLL1, TBC1D31, RIPOR1, MAP7, NEK1, RSRC1, RPP25L, CDH13, CNOT4, TCTN1, BCLAF1, SERAC1, LIPN, RPS16, ZNF25, DGKI, FAT1, CDH7, HES4, PROSER1, GPIHBP1, RAC2, SPRTN, TNNI2, PAF1, IGFBP2, PRDM2, BFAR, CD164, LAMB3, CPNE8, TIMP1, MT-ATP6, ZNF584, GTF2F1, FSCN1, SH3GLB1, CALD1, GFI1, ARL4C, ENSA, ALDOA, CCL5, GPS2, FOXA2, RABEP1, KLF10, CINP, H3-5, CCDC149, SULT1B1, CNOT9, MCFD2, VIL1, ST6GALNAC4, SUMO3, MGAM2, HEPACAM2, SPATS2L, FAU, MYBPC1, RBBP6, TP53, ETFRF1, MYL1, HIPK2, DYNC2LI1, CTTNBP2NL, LDB3, PLEKHN1, CHL1, UBD, ARPC1B, GATB, TK1, CDK5RAP2, SOS2, MT-CO3, CCL16, NFAT5, PDLIM7, EMP1, UBN2, MT-CYB, DNAJC15, PET100, ASXL1, TAF4, CD300C, CCNY, SERPINH1
